Paper: PMC12867762
Source: Rummagene, which extracts columns of genes from supplementary tables. Genes are given as human symbols even where the study used another organism, and not in the table's order.

Column: 41388_2025_3598_MOESM2_ESM.docx-1-Unnamed_0
Genes (430): ABCA12, ABCC11, ACAD8, ACADVL, ACSBG1, ACSBG2, ACTA2, ACTBL2, ADAM12, ADAMTS14, ADAMTS17, ADAMTS18, ADGRF1, ADH1B, ADIPOQ, ADPRS, AFAP1, AGAP9, ALAD, ALDH7A1, ALPK3, ANK1, ANKLE2, ANO8, AQP7, AQP9, ARHGAP22, ARV1, ATP7A, AXIN2, B3GNT8, BASP1, BCL2L14, BEND6, BHMT2, BNC2, BOK, BTF3, C4orf50, C6, C6orf163, C8orf34, C8orf58, C9orf152, CACNA2D1, CACNG8, CALCR, CATSPERB, CATSPERG, CCDC110, CCDC112, CCDC9B, CCNO, CD180, CDC20B, CEACAM5, CENPW, CERCAM, CES1, CHEK2, CIDEC, CIPC, CIROZ, CKMT1B, CLDND2, CMKLR2, CNBP, CNGB3, CNNM2, COL13A1, COL16A1, COL1A2, COL6A1, COMP, COX20, CPZ, CREB3L1, CRISP3, CRISPLD2, CRPPA, CSMD2, CTNNA1, CTSB, CTSK, CWC27, CYP46A1, CYP4Z1, CYS1, CYTH3, DAPK1, DCAF4, DDX31, DDX46, DHX29, DISP3, DLG2, DNAJA4, DPEP1, DRD2, DSN1, DUOX1, DYNC1I1, DYNLT2, DYNLT5, DZANK1, EBNA1BP2, EDAR, ELL3, EME2, EMX2, ENDOG, ENPP3, EPS8L1, ESRRB, FABP4, FAM151B, FAM181B, FAM53A, FAM53C, FAN1, FBXO5, FCHO2, FGF18, FHIP2B, FKBP14, FLG, FNDC1, FOCAD, FOXF2, FOXS1, FRMPD3, FUT6, FZD1, G0S2, GAL3ST4, GALNT17, GALNT5, GAP43, GCNT1, GDF11, GDF15, GGN, GINS2, GINS4, GLIS1, GLIS2, GLT8D1, GLYATL1, GOLGA6L4, GOLGA8J, GPAM, GPD1, GPIHBP1, GPLD1, GPR137B, GPR153, GRM3, GRM5, GRWD1, GTF2A2, H1-10, HADH, HDAC3, HGF, HHIPL1, HIC1, HIGD1B, HILPDA, HLA-DQA1, HMBOX1, HMGXB3, HMOX1, HOPX, HOXA7, HOXB5, HOXB7, HOXC5, HOXC8, HP, HSD17B7, IK, INSYN1, INSYN2A, ISLR2, ITGBL1, IYD, KATNAL1, KCNC3, KCNG3, KCNJ14, KCNK13, KDM3B, KRTAP5-1, KRTAP5-2, LENG9, LEO1, LGI2, LHFPL5, LIMS3, LIPE, LONRF3, LOX, LRRC31, LRRTM2, LXN, MACROH2A1, MAGEL2, MAGI2, MAP1A, MAP1LC3C, MAPKBP1, MARVELD2, MAST4, MATN3, MCOLN1, MEGF8, METTL27, MFAP3L, MMP25, MMS19, MNX1, MRO, MROH9, MRPL21, MRPS27, MS4A14, MSI2, MSR1, MT1F, MTG1, MTREX, MYH2, MYL6, MYNN, MYO1E, MZF1, MZT1, MZT2A, NDST1, NLGN2, NOX4, NPR3, NPTX1, NPTXR, NR1I3, NRBP2, NREP, NRK, NTM, NUP37, NWD2, NXF3, PAX9, PCDH7, PCDHA6, PCDHA8, PCDHB3, PCDHGC4, PDE10A, PDE1B, PDE4B, PDE8B, PDGFC, PDK1, PDRG1, PDZRN3, PDZRN4, PEX11A, PEX11G, PHAX, PHGDH, PLA2G15, PLA2G4B, PLEKHG7, PLG, PLIN1, PLIN4, PLK2, PLXNA4, PNPLA2, PNPT1, POLA1, POTEI, PPFIA2, PPP1R36, PPP2R2C, PRAG1, PRDM6, PRDX1, PRG4, PRKAG3, PRND, PRODH, PROKR1, PRPS2, PRR33, PSAPL1, PSEN1, PSMA7, PSMD10, PSORS1C2, PTCH1, PTCHD3, PTPDC1, PYCR2, RASA1, RASGRF1, RBM38, RERE, RFC4, RIPK2, RMI2, RMP24, RNF180, RNF183, RNF43, ROR2, RPN2, RSPO1, RUNX1T1, RYR2, S100A3, SAA2, SAG, SDS, SEMA3F, SEMA4G, SEMA6D, SERINC5, SFRP2, SFT2D2, SH2D4A, SH3PXD2A, SH3RF3, SHF, SHISA6, SIAH2, SLC12A1, SLC16A11, SLC19A3, SLC1A7, SLC24A5, SLC30A2, SLC5A8, SLC5A9, SLC6A20, SLC6A6, SLITRK4, SMAD1, SNX1, SNX18, SOHLH2, SOX7, SPARC, SPDYE8, SPOCD1, SPON2, SPRED3, SPTLC2, ST6GAL2, STARD7, STMN2, SUN1, SYT16, TAB1, TAF12, TAF7L, TAF9, TAX1BP3, TBKBP1, TBX5, TCEAL1, TCF15, TCF7L2, TDRD1, TEN1, TIAL1, TIAM1, TM4SF19, TM7SF2, TM7SF3, TMEM11, TMEM117, TMEM121B, TMEM14A, TMEM35A, TMEM37, TMEM86A, TNFSF4, TNNI1, TPT1, TRARG1, TREM2, TREML1, TRHDE, TRIM3, TRPM4, TSPYL5, TSSK6, TTC36, TTF2, TTI2, UNC79, UQCC6, USP22, VCAN, VENTX, VWA8, WDR55, WNT2, WNT4, WSCD1, YBX2, ZFYVE1, ZFYVE16, ZKSCAN1, ZMYND10, ZNF254, ZNF423, ZNF442, ZNF469, ZNF491, ZNF608, ZNF639, ZNF658, ZNF710, ZNF746, ZNF771, ZNF785, ZNF823
